Paper: PMC12664292
Gene lists read by software from the paper's tables and supplementary files (Rummagene). Names were converted to human gene symbols, whatever the organism studied; row order is not kept.

Column: EDE-27-e70026-s004.xlsx-Sheet_1-Unnamed_12
Genes (184): ABCG4, ABTB2, ACADM, ACP3, ACSL4, ACTA1, ACTB, ACTG2, AHCYL1, AHR, AMDHD1, AMPD3, ARHGAP6, ARL4C, ARSB, ASAH2, ASPHD2, ATP1A1, ATP6V1A, ATP6V1B2, ATP6V1F, ATP6V1G1, B3GALT1, BBS1, BHMT, C1GALT1, CA14, CA2, CACNA1G, CAPSL, CASZ1, CBFB, CBS, CCBE1, CDO1, CELF2, CES5A, CLCN2, CLXN, COL11A1, COX11, CPD, CSRP1, CUX2, CWC27, CYP4V2, DACH1, DDR2, DHRS11, DLC1, DPP10, DUSP3, EBF2, EGFLAM, EHF, EYA1, FAAH2, FAM151B, FBLN2, FBN3, FCN2, FGF1, FKBP14, FTL, FUOM, FUT4, FUT7, GABBR1, GALNT2, GATA3, GATA4, GLIS1, GLRA3, GLUL, GPX3, GRIA2, GSTZ1, GTF2IRD2B, GUCY2D, HABP2, HMCN1, HMCN2, HOXB7, HOXC9, HPD, HSP90AB1, HTR7, IDH2, IFT172, IFT46, IFT54, IFT56, ITGAV, IYD, KCNH5, KCNH7, KHDRBS3, KIF26B, LDB3, LHX8, MAPK15, MCF2L, MEP1B, MMP15, MYH7, MYRF, NATD1, NAXE, NDUFB11, NFIL3, NOX5, NPDC1, NPHS1, NPSR1, NR4A2, NXN, P4HA2, PAPLN, PCBD2, PCK1, PCSK2, PGM3, PKD2, PLOD1, PNP, PNPLA8, POMT1, POMT2, POU2F1, PRKG1, PRSS41, PTCHD3, RBPMS2, RGMA, RHBDL3, RHCG, RPE65, RUNX1, SAA1, SALL1, SCRT2, SDR16C5, SIX2, SLC12A1, SLC12A2, SLC13A5, SLC17A6, SLC18A1, SLC25A29, SLC26A2, SLC34A2, SLC4A11, SLC4A2, SLC4A3, SLC60A1, SLC6A7, SLC7A6, SLC9B2, SMPD1, SORBS1, SOX6, SOX8, SRF, STK17B, SV2A, TAT, TBC1D24, TBX10, TFAP2A, THSD4, TMEM98, TMPRSS6, TNNI1, TNNT2, TTC21B, TUBA1B, TYMP, UGT2A1, WDR86, WNT1, WNT10A, ZCCHC24, ZIC2, ZNF503

Column: EDE-27-e70026-s004.xlsx-Sheet_1-Unnamed_14
Genes (25): ACADM, ACP2, AMDHD1, ATP6V1A, BBS1, BHMT, CACNA1H, CBS, F7, FAAH2, GATA6, HOXA9, HSPA1A, IFT172, IFT56, MMEL1, PGM3, PNPLA8, SERPINB1, SLC12A1, SLC13A3, SLC4A11, SLC6A14, TNNC1, TTC21B

Column: EDE-27-e70026-s010.xlsx-Sheet_1-Unnamed_16
Genes (12): ASPDH, CTSB, DHRS11, FUCA1, GINS2, GUCY2D, LGMN, RAB32, RPL18, RPS8, SSTR5, VPS8

Column: EDE-27-e70026-s001.xlsx-Sheet_1-Unnamed_16
Genes (563): AADAT, ABAT, ABCC4, ABCG4, ABLIM3, ACMSD, ACP3, ACSF3, ACSL4, ACTR5, ACYP1, ADA, ADAM22, ADAMTS12, ADAMTS8, ADCY5, ADCY9, AGPS, AHR, AK1, ALDH18A1, ALDH6A1, ALOX5, ALPL, AMD1, AMDHD1, AMY2A, ANKFN1, ANO4, ANO5, ANO8, ANXA6, AQP12B, AQP3, ARG2, ARL4C, ARL6, ARMC2, ARNT, ARSB, ARX, ASL, ASPDH, ASPHD2, ATOSA, ATP2A2, ATP6V1F, ATPAF1, B3GALT1, BBS1, BBS2, BBS5, BBS7, BCAT1, BCKDHA, BCKDHB, BCL11A, BCO1, BMAL1, C1GALT1, C4orf33, CA14, CA2, CADPS2, CALCRL, CAMK1, CAMK2G, CAMKK2, CAPSL, CASD1, CASK, CBFB, CBY1, CCBE1, CCDC88A, CCNE1, CD82, CD9, CDA, CDC25A, CDC6, CDH7, CDK20, CDKL1, CDO1, CEL, CELF2, CENPV, CERCAM, CES5A, CFAP36, CHAT, CHKA, CHMP3, CHST11, CHST12, CILK1, CLCN2, CLP1, CLUH, CLXN, CMTM4, COA7, COQ4, CPD, CPE, CPVL, CRHBP, CSRP2, CTSB, CUBN, CWC27, CYCS, CYFIP1, CYFIP2, CYP17A1, CYP2C8, CYP2J2, CYP2R1, CYP2U1, CYP4V2, DAAM2, DAB2, DBT, DCAF12, DDC, DDX4, DEGS1, DGAT1, DGKQ, DHRS11, DLC1, DLL4, DLX1, DMXL1, DNAAF10, DNAJC12, DNAJC15, DNM1L, DOK7, DPY19L1, DUSP6, DYNC2LI1, DYSF, EBF2, ECE2, EDF1, EFNB2, EGFLAM, EHF, ELAPOR2, ENDOU, ENPP1, EOGT, EPHX1, ERC1, ESPN, ETS1, EXOC3, EYA1, F13A1, FAAH2, FABP5, FAIM, FAM151B, FAM20A, FAXDC2, FBLN2, FBN1, FBN3, FBXL16, FCN1, FCN2, FER1L6, FES, FHOD1, FOXB1, FRMD8, FRS2, FSTL5, FTL, FUCA1, FURIN, FUT1, FUT2, FUT3, FUT4, FUT7, FZD8, GABBR1, GATA4, GBA1, GCAT, GINS2, GLRA3, GLS, GMDS, GNA14, GNMT, GNPNAT1, GNS, GOT1, GPM6B, GPT2, GPX3, GRHL2, GRHPR, GRIA2, GRM1, GRTP1, GRXCR1, GSTM3, GSTZ1, GTPBP2, GUCD1, GUCY1B1, GUCY2D, H1-0, HAAO, HABP2, HCCS, HEXB, HGD, HGSNAT, HIBADH, HLCS, HMGCL, HMGCS1, HOXB7, HPD, HPGD, HSPA12A, ID2, IFT172, IFT20, IFT38, IFT43, IFT46, IFT54, IFT56, IFT74, IFT80, INPP5A, IP6K3, ISL1, ITGB1, IYD, JAG1, KCNH7, KCNMA1, KCNN2, KCTD15, KCTD9, KIAA2013, KIDINS220, KIF12, KIF17, KIF19, KIF26B, KIF5B, KIRREL1, LAMA2, LDB3, LDLRAP1, LENG9, LGR4, LHX1, LHX2, LIPA, LIX1L, LMO1, LONRF1, LOXL4, LSAMP, LYPLAL1, LZTFL1, MADD, MALSU1, MAP3K4, MAPK15, MAPKAP1, MBNL2, MEP1B, MFGE8, MFNG, MFSD11, MFSD12, MFSD6, MGAT2, MGAT4B, MGST1, MIF4GD, MITF, MLYCD, MMACHC, MMD, MMP15, MOXD1, MRPL51, MRPL9, MRPS25, MSI1, MSTN, MSX1, MSX2, MTMR6, MXI1, MYH7, MYO1H, MYO7A, NANS, NCAPG, NDUFS8, NDUFV2, NETO2, NEURL1B, NINJ2, NIPAL1, NME5, NOS1, NOS1AP, NOTCH1, NOTUM, NOX3, NOX4, NOX5, NPAS3, NPC2, NPDC1, NPEPPS, NPFFR2, NR4A2, NRARP, NRXN2, NT5DC1, NT5DC3, NTAN1, NUDT16, OAT, ODAD4, ONECUT2, OSCP1, OTOP3, OVCH1, OVOL1, PACRG, PACS1, PAH, PAICS, PANK4, PAPLN, PARK7, PAX5, PBX1, PCBD2, PCCB, PCSK2, PCYT1A, PDE7B, PDE8B, PDP1, PDPR, PEDS1, PFKL, PGAM2, PGK1, PGM3, PGP, PHKA2, PIEZO2, PIPOX, PKD2, PKM, PLA2G6, PLK4, PLOD1, PNP, PNPLA6, POMGNT1, POPDC1, POPDC3, POSTN, PPM1L, PPP1R14B, PPTC7, PRELID2, PRIM2, PRKAR2B, PRKG1, PRODH, PROX1, PRUNE2, PTCHD3, PTH1R, PTPN11, PTPRD, PTPRN, PUM2, QDPR, RAB21, RAB28, RAB32, RAP1GAP, RAPGEF1, RBM47, RBPMS2, RDH12, REEP2, RET, RGS9, RHCG, RHPN2, RMI1, ROPN1L, ROR1, RTKN2, RUNX1, RYK, SAA1, SCARB2, SCG5, SCPEP1, SDR16C5, SEC14L2, SEPTIN9, SERGEF, SERPINA1, SERPINC1, SFRP5, SGCG, SHPK, SLC12A1, SLC12A2, SLC12A9, SLC13A5, SLC15A1, SLC15A2, SLC17A5, SLC19A2, SLC20A2, SLC22A14, SLC23A2, SLC25A1, SLC25A10, SLC25A11, SLC25A12, SLC25A15, SLC25A22, SLC25A29, SLC25A40, SLC26A11, SLC26A2, SLC28A3, SLC34A2, SLC39A13, SLC49A4, SLC4A11, SLC4A2, SLC4A3, SLC4A7, SLC5A5, SLC5A8, SLC60A1, SLC6A1, SLC6A7, SLC7A6, SLC7A9, SLC9B2, SLIT2, SMOC1, SMOX, SMPD2, SNTA1, SNX9, SOCS3, SORBS1, SORD, SOX17, SOX2, SOX6, SOX8, SPOCK3, SPON2, STEAP3, STIM2, STK17B, STK24, STK39, STMN1, STXBP5, SULF1, SULT1A1, SULT1B1, SUV39H2, SV2A, SYN3, SYT2, TAT, TENM2, TFAP2A, THNSL2, TIAL1, TINAGL1, TKFC, TMCC2, TMCO4, TMEM243, TMEM86A, TMPRSS15, TMPRSS6, TMPRSS9, TMTC2, TNFAIP8, TP53I11, TP53RK, TPTE2, TRAPPC2, TRIM67, TSPAN13, TSPAN18, TSPAN9, TTBK2, TTC19, TTC21B, TTC39B, TTC8, TTPAL, TTYH2, TUBA1B, TUBA3D, TUBA3E, TUBB4A, TXN, TYMP, UAP1, UBE2QL1, UCKL1, UGCG, UNC13C, UNC5C, UROC1, USH1G, VILL, VPS8, WARS2, WDR11, WDR19, WDR86, WNT1, WNT10A, WNT16, WNT2B, WNT4, WNT5B, WSCD1, WSCD2, XPNPEP2, ZC2HC1C, ZCCHC24, ZNF362, ZNFX1, ZNRF2, ZYG11B

Column: EDE-27-e70026-s001.xlsx-Sheet_1-Unnamed_18
Genes (83): AADAT, ABAT, ACMSD, ACP2, ADAMTSL4, AGPS, AK1, AKR1B1, AMDHD1, ARL6, AVIL, BBS1, BBS2, BBS5, BBS7, BCAT1, BCKDHA, BCKDHB, C6orf15, CALCR, CDK20, COQ4, CPQ, CPVL, CTSB, DBT, DHRS11, DNMBP, DPY19L1, DYNC2H1, EXOC3, FAIM, FHOD3, GATA6, GCAT, GMDS, GNMT, GRM5, HAAO, HEXA, HGSNAT, HMGCL, IFT172, IFT56, IFT80, INPP5A, ISL2, LIPK, LIX1L, MMEL1, NDUFV2, NEK8, NGDN, OAT, OXSR1, PACRG, PANK4, PCCB, PGM3, PIPOX, PRDX3, PROC, SLC12A1, SLC19A2, SLC26A11, SLC4A11, SLC5A7, SLC6A14, SOX21, STEAP4, SYN1, TINAG, TKFC, TMCO4, TMPRSS5, TTC21B, TTC39B, TTC8, TUBA4A, UROC1, USH1G, WDR11, WDR19

Column: EDE-27-e70026-s006.xlsx-Sheet_1-Unnamed_16
Genes (564): AADAT, ABCB6, ABCC4, ABCG4, ABHD3, ABITRAM, ABLIM3, ACAT1, ACMSD, ACP3, ACSL4, ACYP1, ADA, ADAM22, ADAM33, ADAM7, ADAMTS12, ADCY5, ADCY7, ADCY9, AGPS, AHR, AK1, ALDH18A1, ALDH6A1, ALDH9A1, ALOX5, ALPL, AMD1, AMDHD1, AMY2A, ANGPT4, ANKFN1, ANO4, ANO5, ANXA6, APBB2, AQP12B, AQP3, ARG2, ARL4C, ARL6, ARMC2, ARX, ASPHD2, ATOSA, ATP6AP1, ATP6AP2, ATP6V0B, ATP6V0D1, ATP6V1A, ATP6V1B2, ATP6V1C2, ATP6V1D, ATP6V1E1, ATP6V1F, ATP6V1G1, ATP6V1H, ATPAF1, B3GALT1, BAAT, BBS1, BBS2, BBS5, BBS7, BCAT1, BCHE, BCKDHA, BCKDHB, BCL11A, BCO1, BDH1, BPHL, C1GALT1, C4orf33, CA14, CA2, CADPS2, CALCRL, CAMK1, CAMK2G, CAMKK2, CAPSL, CASK, CBFB, CCBE1, CCDC88A, CCKAR, CD82, CD9, CDA, CDC25A, CDH7, CDK20, CDKL1, CEL, CELF2, CENPV, CERCAM, CES5A, CFAP36, CFAP418, CHCHD2, CHKA, CHM, CHMP3, CHST11, CHST12, CIAO1, CLCN2, CLP1, CLUH, CLXN, CMTM4, COA7, COMP, CORO1C, COX18, CPD, CPE, CPM, CPVL, CRHBP, CSRP2, CTNS, CTSB, CUBN, CUX2, CWC27, CYCS, CYFIP2, CYP17A1, CYP2C8, CYP2J2, CYP2R1, CYP2U1, CYP4V2, DAAM2, DAB2IP, DBT, DCAF12, DDX4, DEGS1, DGAT1, DGKI, DGKQ, DHRS11, DLAT, DLC1, DLX1, DMXL1, DNAAF10, DNAJC12, DNAJC15, DNAJC4, DNM1L, DOK7, DUSP6, DYNC2LI1, EBF2, ECE2, EDF1, EFNB2, EGFLAM, ELAPOR2, ENDOU, ENPP1, EOGT, EPHX1, EPPIN, ERC1, ESPN, ETS1, EYA1, F13A1, FAAH2, FABP5, FAIM, FAM151B, FAM20A, FAXDC2, FBLN2, FBLN7, FBN1, FBN3, FBXL16, FCN1, FCN2, FEM1C, FES, FHOD1, FRMD4A, FRMD8, FRS2, FSTL5, FTL, FURIN, FUT1, FUT2, FUT3, FUT4, FUT7, FZD8, GABBR1, GATA4, GATD3, GCAT, GLRA3, GLS, GMPPB, GNA14, GNB5, GNS, GOT1, GOT2, GPM6B, GPX3, GRHL2, GRIN1, GRM1, GRXCR1, GSTM3, GSTZ1, GTPBP2, GTPBP6, GUCY1B1, GUCY2D, GUSB, H1-0, HAAO, HABP2, HCCS, HEXB, HGD, HGSNAT, HIBADH, HIGD2A, HLCS, HMCN1, HMGCL, HOXB7, HPD, HPGD, HSPA12A, ID2, IFT172, IFT20, IFT25, IFT38, IFT46, IFT54, IFT56, IFT74, IFT80, IMPA2, INPP5A, ITGB1, ITPKA, IYD, JAG1, JMJD6, KCNH7, KCNK9, KCNMA1, KCTD15, KCTD9, KHDRBS3, KIDINS220, KIF12, KIF17, KIF19, KIF26B, KIF5B, KIRREL1, LAMA2, LDB3, LDLRAP1, LGMN, LGR4, LHX1, LHX2, LIN7C, LIPA, LIX1L, LMO1, LNX2, LONRF1, LOXL4, LRP4, LSAMP, LZTFL1, MADD, MALSU1, MAP2K1, MAP3K4, MAPK15, MBNL2, MCEE, MDH1, MEP1B, MFSD11, MFSD12, MFSD6, MGAT2, MGST1, MIF4GD, MITF, MLYCD, MMACHC, MMD, MMP15, MOXD1, MRPL15, MRPL51, MRPS25, MSI1, MSTN, MSX1, MSX2, MTMR6, MTX2, MYH7, MYH9, MYO1H, MYO7A, NANS, NDUFA8, NDUFS8, NDUFV2, NETO2, NEURL1B, NIPSNAP1, NIPSNAP3A, NOS1, NOTCH1, NOX3, NOX4, NOX5, NPAS3, NPC2, NPDC1, NPFFR2, NPHS1, NR4A2, NRARP, NRXN2, NT5DC1, NT5DC3, NTAN1, NUDT16, OAT, ONECUT2, OSCP1, OVCH1, PACS1, PAH, PAICS, PANK4, PARK7, PAX5, PBX1, PCBD2, PCCA, PCCB, PCSK2, PCYT1A, PDE7B, PDP1, PDPR, PDXK, PDZD11, PFKL, PGAM2, PGK1, PGM3, PHYKPL, PIEZO2, PIK3C2A, PIPOX, PKD2, PKM, PLEKHH2, PLOD1, PNLIP, POMGNT1, POPDC3, POSTN, POU4F2, PPM1L, PPP1R14B, PPTC7, PRELID2, PRKCA, PRODH, PROX1, PRUNE2, PTCHD3, PTER, PTH1R, PTPN11, PTPRD, PTPRN, PUM2, QDPR, RAB21, RAB3B, RAB9B, RACGAP1, RAP1GAP, RBFOX2, RBM46, RBM47, RBPMS2, RDH12, RET, RGS7, RGS9, RHCG, RHPN2, RMI1, ROPN1L, ROR1, RPL18, RPS8, RTKN2, RUNX1, RYK, SCARB2, SCG5, SCPEP1, SCYL2, SDR16C5, SEC14L2, SEPTIN9, SERGEF, SERPINA1, SERPINC1, SESN2, SFRP5, SGCG, SHPK, SLC12A1, SLC12A2, SLC12A9, SLC13A5, SLC15A1, SLC15A2, SLC17A5, SLC19A2, SLC20A2, SLC22A14, SLC23A2, SLC24A2, SLC25A1, SLC25A11, SLC25A12, SLC25A15, SLC25A22, SLC25A29, SLC25A40, SLC26A11, SLC26A2, SLC28A3, SLC34A2, SLC35D3, SLC49A4, SLC4A11, SLC4A2, SLC4A3, SLC4A7, SLC5A5, SLC60A1, SLC6A1, SLC7A6, SLC7A9, SLC9B2, SLCO5A1, SLIT2, SMOC1, SMOX, SMPD2, SNTA1, SOBP, SOCS3, SORD, SOX17, SOX2, SOX6, SOX8, SPOCK3, SPON2, SRF, SSTR5, STEAP3, STK17B, STK32C, STK39, STMN1, STXBP5, SULF1, SULT1A1, SULT1B1, SURF1, SUV39H2, SV2A, SVIL, SYT2, TANC2, TAT, TBC1D24, TCF4, TENM2, TFAP2A, TIAL1, TINAGL1, TKFC, TMEM243, TMPRSS15, TMPRSS6, TMPRSS9, TMTC2, TNFAIP8, TP53I11, TPTE2, TRAPPC2, TRIM67, TSHZ3, TSPAN13, TSPAN18, TSPAN9, TSPOAP1, TTC19, TTC21B, TTC8, TTPAL, TUBA1B, TUBA3D, TUBA3E, TUBB4A, TXN, TYMP, UNC13C, UNC80, UROC1, USF1, USH1G, VANGL1, VILL, WASL, WDR19, WDR86, WNT1, WNT10A, WNT16, WNT2B, WNT4, WNT5B, WSCD1, WSCD2, XPNPEP2, ZCCHC24, ZNF362, ZNF503, ZNRF2

Column: EDE-27-e70026-s006.xlsx-Sheet_1-Unnamed_18
Genes (81): AADAT, ABCB6, ACMSD, ACP2, ADAMTSL4, AGPS, AK1, AKR1B1, AMDHD1, ARL6, ATP6V1A, AVIL, BBS1, BBS2, BBS5, BBS7, BCAT1, BCKDHA, BCKDHB, C6orf15, CALCR, CDK20, CPVL, CTNS, CTSB, CTSS, DBT, DHRS11, DNMBP, ETNPPL, FAIM, FHOD3, GATA6, GCAT, GRM5, HAAO, HEXA, HGSNAT, HMGCL, IFT172, IFT56, IFT80, INPP5A, LGMN, LIPK, LIX1L, MCEE, MED9, MMEL1, MTX2, NDUFV2, NEK8, NGDN, NIPSNAP2, OAT, OXSR1, PANK4, PCCA, PCCB, PGM3, PIPOX, PRDX3, PTER, RPL3, RPL5, SIRT5, SLC12A1, SLC19A2, SLC26A11, SLC4A11, SLC5A7, SOX21, STEAP4, TINAG, TMPRSS5, TTC21B, TTC8, TUBA4A, UROC1, USH1G, WDR19
